Paper: PMC5080600
Source: Rummagene, which extracts columns of genes from supplementary tables. Genes are given as human symbols even where the study used another organism, and not in the table's order.

Column: mmc2.xlsx-Table_8_-_upstream_regulators-Table_8_Upstream_regulators_of_TKO_transcriptome_related_to_Figure_2
Caption: of high technical quality (∼27M aligned reads) and samples clustered well according to genotype (**Table S1**)  Document S2. Tables S1–S8Table S1. RNA Sequencing of Endophilin TKO and Endophilin 1,2 DKO Samples, Related to Figure 2Table S2. Comparison of Endophilin TKO and Littermate 1KO-2WT-3KO Samples, Related to Figure 2Table S3. Comparison of Endophilin TKO and WT Samples, Related to Figure 2Table S4. Crossing of TKO and 1,2 DKO Differentially Expressed Genes with Gene Lists of Ataxia and Parkinson’s Disease, Related to Figure 2Table S5. Comparison of Endophilin 1,2 DKO and 1KO-2WT Samples, Related to Figure 2Table S6. Comparison of Endophilin 1,2 DKO and WT Samples, Related to Figure 2Table S7. List of DEGs when Endophilin TKO Samples Are Compared against All Controls Pooled Together, Related to Figure 2Table S8. Upstream Regulators of TKO Transcriptome, Related to Figure 2
Genes (9): ACOX1, AIFM1, AQP4, BOP1, CAT, EIF2AK4, FBXO32, FOXO3, KHDRBS2
